Paper: PMC8850194
Gene lists read by software from the paper's tables and supplementary files (Rummagene). Names were converted to human gene symbols, whatever the organism studied; row order is not kept.

Column: 41586_2022_4398_MOESM9_ESM.xlsx-Supplementary_Table_7-Unnamed_6
Caption: cancers including glioblastomas, sarcomas, head and neck carcinomas and lung adenocarcinomas (Extended Data Fig. **7**)  Coding kyklonic mutations within ecDNA
Genes (44): SMARCC2, BCAN, MDM2, TMEM217, NR1I3, UNC13D, TSHZ2, KIF5A, FAM186B, RPAP3, ELK3, HMGCS2, SCN8A, KRT83, IKZF1, CYP27B1, ZNF287, CEP290, ATP1A4, KCNH3, EGFR, PIP4K2C, B4GALNT1, TUBD1, FMNL3, INHBC, DCAF8L2, POU2F1, OSBPL8, CNPY2, MAML1, COPG2, PEX5L, LRP12, SLC4A8, NABP2, PRPF40B, METTL1, MAN1A1, SIGLEC10, ANAPC5, PDE1B, MYCBP, WASHC3
